Paper: PMC6058033
Gene lists read by software from the paper's tables and supplementary files (Rummagene). Names were converted to human gene symbols, whatever the organism studied; row order is not kept.

Column: table_3.XLSX-Total_partners-BioGRID-The_interacting_partners_of_tetraspanins_were_collected_by_search_the_human_gene_symbol_on_BioGRID_website; fimmu-09-01606.nxml--Protein; table_2.XLSX-TSPAN-IPA-Information_were_obtained_and_reorganized_from_the_details_of_each_protein_in_IPA_Ingenuity_Pathway_Analysis_database; table_1.DOCX-0-Protein
Caption: Click here for additional data file
Genes (33): CD151, CD37, CD53, CD63, CD81, CD82, CD9, PRPH2, ROM1, TSPAN1, TSPAN10, TSPAN11, TSPAN12, TSPAN13, TSPAN14, TSPAN15, TSPAN16, TSPAN17, TSPAN18, TSPAN19, TSPAN2, TSPAN3, TSPAN31, TSPAN32, TSPAN33, TSPAN4, TSPAN5, TSPAN6, TSPAN7, TSPAN8, TSPAN9, UPK1A, UPK1B

Column: table_3.XLSX-total_partners-IPA-Unnamed_1
Caption: Click here for additional data file
Genes (196): ACTA1, ADAM10, ADCY5, ADGRE5, ADGRG5, AGPAT3, AGTR1, ALG11, AP3M1, APP, ARF6, ARL6IP5, ASIC4, ATP13A2, ATP1A1, ATP2A3, ATP2B3, BBS1, BCL2L13, BNIP2, BSCL2, C3AR1, CACNA1A, CD151, CD19, CD1D, CD2, CD36, CD37, CD44, CD53, CD63, CD81, CD82, CD9, CDC50B, CDC6, CDS1, CIB1, CLCC1, CLDN1, CLDN11, CLDN7, CLEC5A, CR2, CREB3, CYB5R3, DAGLB, DHRS7, DPY19L1, DPY30, ECEL1, EGFR, ELAVL1, ENTREP3, EPCAM, EPHX1, EPN1, ESYT1, EVA1C, EZR, FAM241A, FITM2, FZD1, FZD10, FZD3, FZD4, GABARAP, GGT1, GHDC, GLP1R, GOLGA7, GP1BB, GPR141, GRAMD1C, GYPB, HAVCR2, HNF4A, HNRNPD, HSD17B13, HSDL1, HTR3A, IFIH1, IGSF8, IPPK, ITGA2, ITGA3, ITGA4, ITGA5, ITGA6, ITGA7, ITGB1, ITGB3, ITGB4, ITSN1, KARS1, KASH5, KLHL2, KPTN, LCLAT1, LGALS3, LGALS8, LGALS9, LMF2, LPAR1, LPAR6, LPCAT3, LRP5, LRRC8A, LRRTM1, LYN, LYPD4, MAP1LC3B2, MAVS, MET, MIMS2, MSN, MTCH1, NAT14, NDP, NFKB1, NFKBIB, NRP2, P2RY12, PDX1, PDZD11, PHGDH, PI4KA, PIEZO1, PIGO, PIK3CA, PIK3CD, PIK3CG, PIK3R2, PIK3R3, PLEKHA7, PNLDC1, PNPLA6, POMC, PRAF2, PRKCA, PRKCB, PRPH2, PTGFRN, PTPN6, RAC2, RBL1, RDH14, REEP5, REEP6, REST, RETREG3, RNF13, RNF130, RNF149, ROM1, SERPINA12, SLC22A16, SLC44A1, SLC49A4, SLC7A1, SNX13, SNX14, SNX17, SNX25, SNX31, SOAT1, SPTLC2, STING1, STX6, SYK, SYPL2, TFCP2, THAP11, TIMP1, TM9SF4, TMED10, TMEM185A, TMEM223, TMEM39A, TMEM62, TMEM87A, TMPRSS11B, TNFRSF10B, TNFRSF17, TSPAN12, TSPAN2, TSPAN3, TUSC3, TVP23C, TYW1, UGCG, UPK3A, VMA22, VNN2, ZDHHC6

Column: table_3.XLSX-partners_on_cell_surface-IPA-ID
Caption: Click here for additional data file
Genes (93): ADAM10, ADCY5, ADGRE5, ADGRG5, AGTR1, APP, ARF6, ASIC4, ATP1A1, ATP2B3, BBS1, C3AR1, CACNA1A, CD151, CD19, CD1D, CD2, CD36, CD37, CD44, CD53, CD63, CD81, CD82, CD9, CLDN1, CLDN11, CLDN7, CLEC5A, CR2, DAGLB, ECEL1, EGFR, EPCAM, EPN1, EZR, FZD1, FZD10, FZD3, FZD4, GGT1, GLP1R, GP1BB, GPR141, GYPB, HAVCR2, HSD17B13, HTR3A, IGLL1, IGSF8, ITGA2, ITGA3, ITGA4, ITGA5, ITGA6, ITGA7, ITGB1, ITGB3, ITGB4, KPTN, LGALS3, LGALS8, LGALS9, LPAR1, LPAR6, LPCAT3, LRP5, LRRC8A, LRRTM1, MET, MIMS2, MSN, NAT14, NDP, NRP2, P2RY12, PDZD11, POMC, PRPH2, PTGFRN, REEP5, REEP6, ROM1, SLC22A16, SLC44A1, SLC7A1, TIMP1, TNFRSF10B, TNFRSF17, TSPAN12, TSPAN2, TSPAN3, TUSC3

Column: fimmu-09-01606.nxml--Name
Caption: the interaction between tetraspanins and the partners. More details can be found in Table **4**  Functions of tetraspanin partners on B cellsTSPAN33CD37, CD82, CD81CD82CD53CD9TSPAN8CD37, CD81TSPAN6
Genes (32): CD151, CD37, CD53, CD63, CD81, CD82, CD9, PRPH2, ROM1, TSPAN1, TSPAN10, TSPAN11, TSPAN12, TSPAN13, TSPAN14, TSPAN15, TSPAN16, TSPAN17, TSPAN18, TSPAN19, TSPAN2, TSPAN3, TSPAN31, TSPAN32, TSPAN4, TSPAN5, TSPAN6, TSPAN7, TSPAN8, TSPAN9, UPK1A, UPK1B

Column: fimmu-09-01606.nxml--Tetraspanin
Caption: the interaction between tetraspanins and the partners. More details can be found in Table **4**  Functions of tetraspanin partners on B cellsTSPAN33CD37, CD82, CD81CD82CD53CD9TSPAN8CD37, CD81TSPAN6
Genes (6): CD37, CD53, CD63, CD81, CD82, CD9

Column: fimmu-09-01606.nxml--Partner
Caption: the interaction between tetraspanins and the partners. More details can be found in Table **4**  Functions of tetraspanin partners on B cellsTSPAN33CD37, CD82, CD81CD82CD53CD9TSPAN8CD37, CD81TSPAN6
Genes (5): CD19, CD2, CD36, CD44, MET

Column: fimmu-09-01606.nxml--Tetraspanin_interacted
Caption: the interaction between tetraspanins and the partners. More details can be found in Table **4**  Functions of tetraspanin partners on B cellsTSPAN33CD37, CD82, CD81CD82CD53CD9TSPAN8CD37, CD81TSPAN6
Genes (6): CD53, CD82, CD9, TSPAN33, TSPAN6, TSPAN8
